Source: Rummagene, which extracts columns of genes from supplementary tables. Genes are given as human symbols even where the study used another organism, and not in the table's order.

Genes (1809): WNT2B, LEPR, WIF1, AWAT2, VPS37A, KCNAB3, MYRIP, ELF5, LSAMP, MGLL, CDH12, USP11, FAT3, CABCOCO1, P2RY1, NPM1, KCNN2, SLC4A8, JRK, C11orf87, ERN2, SFRP4, NPBWR1, EDN3, MBP, FAM43B, PDYN, SERPINH1, ARID5B, RASL11B, BTBD6, LTF, ZSCAN25, CHST15, CD40, CDH18, SAMD12, SHANK2, RAB11FIP1, MTERF1, PXDNL, RPL38, EIPR1, SULF2, SLC22A23, ADRA1D, YWHAQ, DNAH9, GULP1, DCLK2, TMEM216, RFFL, ELMO1, DSC3, KLHL25, TEKTL1, EPHA8, NHS, PDE8B, RGL4, DCLK3, GREB1L, CYTH3, GRIN2A, GPR37L1, CLDN14, CREB5, TMEM117, PLIN4, DNAH11, GAS7, ATP5PF, NEDD4, EMX2, CTDSPL, HAS2, GOLGA4, PPM1L, NID2, ENKUR, RASSF8, SMARCA2, CLMP, MICAL2, VCAN, AKAP6, HOOK1, SLC22A15, RSPH14, ZNF678, MAOA, HEMK1, CLEC2D, NIPAL4, IL20RB, KICS2, MAN2A1, HES1, IRX6, FAR1, LMO4, CAMKMT, ARL2BP, LAMA4, ADAMTS12, SIPA1L2, DUSP10, NEUROD2, GAPVD1, FZD7, PNMA8B, MYO9B, SLF1, COL14A1, MYO5C, GSE1, PTPRJ, RFX8, TMTC4, KCNQ5, SSX2IP, IRX3, QRFPR, SLC7A14, GMPR, SMIM15, CLDN20, INPP5E, SLC25A33, SLCO3A1, TMEM254, CCNF, LHPP, KHDRBS2, IL22RA2, CCDC152, PCDH18, LIPC, IGLL5, AKNAD1, PDE2A, SLC6A1, MRPS11, AGPAT4, MGAT4C, CXCL9, CHRNB2, CAMK1D, TXK, POTEB2, NRP2, GTF2A1L, ANO1, SPOCD1, PKNOX2, ZFAND3, TMEM182, METTL13, TULP4, TRIM77, E2F7, ADORA1, STARD13, ANKS4B, PRPF18, MED30, EYA4, TTC8, FASN, RYBP, BICC1, SLC41A2, CACNA1E, NFKB1, ARHGAP45, LTBP1, ZSWIM1, ICE1, CAPN5, EXT1, NTNG2, LOC728392, FTH1, PGBD5, TTLL11, IFFO2, TMEM87B, SMOX, UGT8, ORM1, CLDN17, PPP2R2A, IER2, MROH2B, COX7B2, EBF3, RILPL2, IGSF21, AKTIP, TNS3, CHRM1, ATXN1, FOXC1, DGKD, RCBTB1, SLC5A5, HOXD1, NSUN6, TLR10, SCN8A, NLRP3, DCHS2, PLA2G4C, MAX, TMSB4X, TRIM35, PRAG1, RRP8, IZUMO2, KDM5D, CHRDL1, CXXC4, HMGN5, ASAH1, LRPPRC, CDH11, ZGLP1, C8orf34, KCNJ12, CRB1, OR11H1, ABCG8, TFF3, ADCY9, RBPMS, FAM135A, OCIAD2, PLXNB3, ABCA1, KLHL40, CNR1, ST6GALNAC5, KIF6, IL4R, MTHFD1L, RCC1, HTR3B, TENT5C, CD83, KCNK9, MPZL3, ARRDC3, CFAP161, NOVA1, FAM9C, GNAQ, SYNJ2, SLFN12, ACAA1, ZBTB18, SCN5A, PARVG, MCF2L2, PDIA5, GJA5, MAP2K5, SRD5A3, ZDHHC22, PTF1A, RALYL, ANGPT4, UBIAD1, CLCN4, CERS2, KAZN, GIP, GALNT17, TAF1B, EPS8L2, C4orf46, KIF1A, CLVS1, IL15, SLC16A6, POU2F3, ASB4, LHCGR, AKR1B15, GINS3, MUC19, ADRA2A, UBE4B, GYG1, TLE4, DEXI, ADAMTS2, ENPP6, FAM209A, FGFR2, ADCY3, MRPS30, EPB41L4A, TYRO3, CDC26, MAST4, WFIKKN2, FHL2, SFSWAP, ARHGEF12, PDE5A, SESTD1, EPHA4, ARMS2, ASAP2, ADAMTSL1, KCNA2, HES3, SNX18, ANKRD33B, KIF16B, BMPER, KPNA7, MST1R, TSHZ2, OR2K2, TP53INP1, TBKBP1, GNAI1, MSX2, ZNF680, EGLN3, PDHA2, KCNU1, MEIS3, GPR37, KCNS2, ZC3H15, FBN1, COG2, KIAA1755, PRDM16, ACAN, CCDC32, BACE1, RASSF5, COL25A1, ARHGAP40, DPF1, MAP3K20, TPD52L3, CAMKK1, UNC5D, KALRN, CCDC74A, NFKBIA, UQCC2, RAB33B, LPCAT1, RPS4X, GOLGA5, CLUH, GHSR, DUSP1, CAP2, HABP2, HIP1, NECTIN1, WWOX, SLC8A3, DLL4, DIPK1C, PHAF1, ZNF729, CRACR2A, SSBP3, COLGALT2, DCUN1D1, PDK3, ZNF598, WSCD2, PANX1, SLC12A4, DYNC1LI1, FIGN, TRIM62, BCL6, DEFB115, FSD1L, IQSEC1, FNDC3A, BRSK1, ERC2, SLC6A7, RCC2, THRSP, STMND1, SLC29A4, MZT1, AP1AR, TRMU, SYT7, REG3G, HPCAL1, ADAMTS9, TBX3, UNC13B, MAP3K2, CYP11B2, PAX7, PKHD1, COMMD9, STK3, INSM1, LRP1B, GRID2, SYT13, BCL9, STXBP6, NNMT, GNPDA2, ARHGAP22, DEFB108B, KIF2A, NR1H2, SLC6A11, TSPAN2, FRYL, UNC5C, HAS1, SSNA1, SYNDIG1, JPH3, ZFPM2, NPVF, ARSJ, GALC, EFNB3, E2F6, TNNT2, ZNF664, RIMS4, EMP1, PAX3, GOLPH3, CACUL1, PNPLA1, CNOT1, GALNT9, RIN2, FLNB, CYP26B1, HHAT, VPS26B, CSMD1, CA8, ERICH3, AXIN2, KIAA0408, TNFAIP6, STK32C, RAPGEF5, FMOD, COL12A1, RND2, DYM, MTURN, SYNE3, CEP57, PLEKHG5, UST, MCRS1, CAMKV, LRRC40, JARID2, SPATA12, PON1, IDS, SEZ6, RAPGEF1, TEX15, DCN, HACD4, TTBK2, GBA3, CD300A, GJA3, MID1, RIN3, CTSB, CYLD, CNDP1, RCN1, VPS33A, TEK, MAPK8, SSBP2, C10orf90, ZNF232, NFIA, MAP6D1, WFDC9, KIF2B, LY96, OAF, PEX10, CCDC90B, ADCK1, KCNC1, PRR15L, TNFRSF19, FSAF1, BCL7A, AHNAK, NEU3, NUDT18, SH3GL2, GBP2, PRUNE2, CYB5R2, BUB3, RGS5, FXYD5, SGK1, FGD6, RSPO3, CRTAC1, GPR52, PIK3R1, SHISA2, HTR1D, IGFBP5, DNA2, ANKRD40CL, SH3PXD2B, GFRA2, PI4K2B, HDAC4, IL1A, SNCG, BCKDHB, VWC2, RTBDN, ACSM3, ABRA, NUP210L, SPATA6, MRPS28, VSX2, ATP1A2, DIS3L, FBXO48, NDFIP2, HK3, SNX10, FBXO15, LRRTM3, DCAF5, CNPY1, MC3R, EIF2S3, GLIPR2, UNC13A, DCAF4L2, PKD1L2, PTTG2, SLC46A3, EMX1, SMPD3, RHOBTB2, RBM19, KY, MATN2, GPC5, CAPZA2, PTPRE, HLF, FOXG1, PARP1, FSTL4, ZNF277, MYO18A, KCNT1, LHFPL4, BTBD9, GHITM, CHD6, EPHA6, IFT88, NAA11, PCDH15, CAT, ST18, AREL1, TMCC2, CDK18, ANGPTL3, DRD2, CAMTA1, DOK5, PELI1, PSMD4, CREBL2, FES, SH3BP4, ARHGAP25, COMP, ERICH1, C8B, SLC6A2, C10orf62, FAM168A, SCAF11, ESRRG, UMODL1, TNFRSF8, PCP4, PDGFB, TBX5, NSG1, STK10, RNF43, ENPP2, FAM135B, SLC22A7, OTOL1, POU4F1, TLR4, MFAP2, GNAT3, TGM5, INSIG2, PLA2G2C, NRCAM, ZDHHC15, DCC, CHP2, MRPS23, PTHLH, ALAS1, LOXHD1, IGSF9B, TMEM171, TCF7L1, SQOR, FGF10, RBM46, EPC2, MMADHC, CACNB2, FMO4, BRSK2, PLXNA2, OSBPL7, CYP4X1, DRD1, OR2S2, STK24, RALGAPA2, OSBPL5, TSKS, NDUFV2, PALLD, ACTA2, VWA3B, LNPK, IFT81, KCNK13, CHIT1, ACP6, CMKLR2, GPHB5, ITGA9, COL5A1, DNASE1L3, ACOT1, MTA1, F7, B3GNT5, IL7, GSAP, TSPAN1, C6orf62, ADGRB1, CDK3, HR, FAM3D, C9orf57, LIN52, IL1R1, RBSN, CAP1, DLG2, MSX1, RABEP1, ROBO3, LPAR3, CRMP1, BCL2L10, RSL24D1, TPBGL, ZNF354A, CPB1, LMAN1, SHC2, QKI, AKAP13, AJAP1, CASK, SFN, NXN, TACSTD2, FGF20, DGKI, TUBAL3, ME3, EFR3A, PRB2, SLC9A8, LDOC1, SEMA3C, MAL, STX2, NCOR2, RIPOR3, TSPO2, UBR5, ADAMTS3, OSTM1, INA, RNF112, FOXN4, CITED4, P2RY12, ADISSP, HSPA6, JCAD, SPINK4, GFAP, GPR15, SLC20A2, TBCA, XRCC3, MAP2K3, ELMO2, SLITRK1, DSC1, FNDC3B, PTN, DYNLRB2, ACVR1C, PGM3, SORBS2, MEGF6, KATNIP, RUMY2, CCDC157, RPS6KA2, ARL14EPL, CNGA3, HECTD4, CACNG4, RPP14, AKR1E2, GPR27, CNOT2, LRTM2, SAXO1, TYW1B, NPS, UBE2T, DPP6, SCOC, PCSK1, PRLHR, RASEF, STAB1, PTK2B, GNAL, CPS1, PPARGC1A, SH3KBP1, MSRB2, BAIAP2L2, EED, ETV4, SLC46A2, ATP2B2, ATOH8, CERKL, TSPYL5, ITGB5, PIGG, TUNAR, PGPEP1L, GZMB, HTR2A, GRIA3, KLHL29, CABLES1, SMOC1, SUMF1, NCALD, PSAT1, STAT5A, LKAAEAR1, CHD5, MTMR1, CCAR1, C1QL2, MAF, CDC42BPA, RXFP2, CLCA4, CFAP221, GRHL3, DYNC2I1, SEC16B, IGFBP7, BMAL1, EFCAB6, ITGBL1, CHST6, ADAMTS18, SCARB2, FOXB2, TIMM44, SDC1, KCNF1, C6orf58, PHACTR1, RHPN1, SLC38A12, IL6ST, CHRM5, ZIC2, SNRPB, ZNF236, KDM4C, GRIFIN, FAM47E-STBD1, FAM241A, ADCY2, SRC, MAP2K6, DHRS2, SRPX2, GPX4, PALM2AKAP2, TIPE3, F9, BTBD3, PSD3, FBXO7, GUCY1A2, LMCD1, SMIM20, GBE1, RBM43, TMPRSS5, RLIG1, MFAP3, PLA2R1, DCTPP1, NUP54, KIAA1614, FAT1, ASPRV1, CSTF2T, NPAS3, HCN4, CSGALNACT1, IRAK1BP1, LGALS9B, RIMS1, TAF5L, BTAF1, TREM1, ACTL8, VSTM2B, PPP1R3B, MERTK, TNR, BOD1L2, ACTN4, ENO1, ERCC4, NXNL2, PLOD2, PLCE1, WIPF3, C3, MBOAT1, ARHGAP32, OPCML, OR2F2, PCSK6, RFK, FAM81A, ERVV-2, ASB18, INO80D, GPR142, SLC35F4, DPYSL3, SHISA9, SAXO2, GABRG3, MAFB, CCDC127, KRT10, RNF4, TRMT112, PLOD3, MOXD1, IGFBP4, CFAP20DC, OXA1L, TSPYL1, ALDH4A1, LAMC2, PPP1CB, GHRH, TMEM132B, THBS2, WNT2, PPP1R26, MAN1A1, FAM53A, NMUR2, ESCO1, CNTF, VAMP3, MRPL35, ZBTB14, RNF19A, TASP1, EDAR, EEIG1, TSKU, TRAM2, NHLH2, SCML1, ZFYVE1, MAN1C1, HSPA8, CHMP6, TWIST2, CSF2RB, SMYD2, DMBX1, FGF3, PCNT, LIF, GNPTAB, MYLK4, BORA, RNASE3, HS3ST5, ZNF362, AFG1L, GPIHBP1, FBXO41, ZNF160, WDR7, MNT, TMEM234, RERGL, NDST4, TSHR, ZNF469, FAM204A, DDR2, HGS, RP1, RGS8, PPIF, GRM3, KCNE3, RTN4RL1, NIPAL2, PLEKHF2, INPP5A, PPFIBP2, PDZD8, GDF10, DNER, ACSL1, ASCL5, SLC35F1, TRIM73, ACTA1, STON1, PTCH1, ST3GAL1, RAX2, TSN, MFAP3L, OSBP2, DNAJC11, TRIM6-TRIM34, MLC1, RASGEF1B, GPR141, CD200R1L, ZZEF1, COX7A2L, TMC3, D2HGDH, IFI16, VASH1, DPEP2, OR1F1, HKDC1, CORO6, HUNK, RCBTB2, UBE3D, CDH5, THAP8, APEH, NCKAP5, LMOD3, ZNF195, KCNH7, NOBOX, LMO2, ZNF397, CHRNA4, RNF148, KCNK16, SLC66A1, BCAT1, KCNA5, CDS2, XPA, VWCE, RBFOX3, TMEM214, TRMT44, LRRC8B, TG, FAM174B, GPR26, NDUFA9, HAPLN1, MYH10, CXCR4, SPATA13, METRNL, FOXB1, STK32A, PLXNA1, GALNT10, ATG7, NOS1AP, TRPC7, MKI67, KLHL31, HRH2, SNAI3, SMIM19, MTFR1, ZNF334, NEFL, CUX2, KIF21A, FAM107A, GOT1, STAU2, CUL9, PRKD1, LRRTM1, PPP2R2D, CDC42EP1, NUDT5, GSTM3, CCDC187, CELF5, VWA5B1, CPNE5, CENPF, URB2, KCNIP4, LRRN3, FNDC9, ATP6V0A2, MAPK4, BPIFB4, EYS, LCLAT1, RAB4A, ASS1, NEDD1, KIF5B, MYL7, TCF7L2, LRFN5, TTYH2, NCCRP1, ST8SIA1, LRRTM2, TXN2, SYNPO2, PRKCE, RGS6, TNC, SLA, TFPI, COX10, GCC2, CPLX2, NRBF2, LUZP2, C14orf132, KCNMA1, CFAP126, FBXO4, SNED1, RPH3A, MRPL50, FGD4, C16orf78, PLAAT2, TRAF6, ZNF217, DAB2IP, VRK2, KLHL38, HAAO, ZBTB7C, POM121L12, ISG20, RUNDC1, TNRC6C, MGMT, ELN, ZBTB10, CNTNAP5, OTUD7A, SEL1L3, MLIP, TMTC1, LRRN2, PLAC9, C11orf86, TAFA2, FGF12, ANXA1, WASHC5, MYO1F, NID1, PWP1, NPAS4, SPOCK1, PDZRN4, PRG2, MAD1L1, SV2B, MYT1L, TCF15, NLGN4X, MPPED1, BARX2, COX6C, CLIP4, BDKRB2, PRDM11, ZIC5, ARL6IP6, HMCN2, OPRD1, FAT4, KIFC3, CFAP20, FKBP11, THY1, PHF24, ARHGAP8, TAPT1, FZD1, SGCG, IMPDH1, ITPRID1, ADAMTS17, ARNT2, RPE, RIOX2, MORN4, INHBA, HTR6, WASL, DNAI1, GOLGA8M, NOS1, ZNF436, CCDC40, RAMP3, COL8A1, SASH1, CSNK1A1L, PLXDC2, ABCG1, SLC19A1, GRIN2B, THSD7A, CFAP57, ASIC2, FAHD2A, VSTM2L, ECRG4, ZNF622, PRMT8, TSHZ3, CACNA1B, GUCY1A1, SLC71A1, MNDA, PTPN20, SLC6A12, NFASC, CLIP2, SMYD3, USP29, LRRC55, DMRTA1, RTN4R, ENPP5, CA7, OLFM2, ABCA4, ZNF367, ZNF510, RASGEF1C, TAF8, NEO1, FBXW11, NR2C1, TXNDC2, YPEL1, PNPLA7, IRX5, BCL11A, DPYSL4, RAPGEFL1, IRX1, RPL37A, MTBP, CNNM2, PPP3R2, ATP1A4, NEK7, OR4M1, FASTKD5, ASAP1, SSUH2, RAP1GAP2, FBLN5, CMSS1, MYOZ3, FSIP1, SOAT1, LBH, SPATA7, EDA2R, TNFRSF21, IL17RA, ACTR3B, ZNF750, CLDN11, XYLT1, CLSPN, ADGRA2, SRPX, PHLPP1, PRKCH, CHST2, TADA1, CHSY3, SAT1, CYTH2, KCNQ3, DRC2, FBXW10, SCML4, SOCS5, EHF, TNFAIP2, ARX, MKRN1, LYN, DSCAML1, SPARC, THAP10, CAV2, CAMK4, GPR55, CD22, STX1B, ORAI2, TTC22, KAT7, TFAP2C, SPCS3, MEIS2, ALK, MUC13, ACSM4, SNRPF, IRAK2, FRMD4A, DEPDC1, APP, MGAT4A, GBP6, EFEMP1, SLC35D4, SIX2, DUSP7, WNT7B, ZFR2, PRSS48, NOS2, PCDHA6, KDR, CPXM2, COL4A3, TPSAB1, TATDN1, CAMK2N2, CEBPZOS, CCDC63, IFNGR1, TPST2, CSMD3, ZNF18, GALNT5, PIP5K1B, BCL2L14, OR51B4, PRR16, PPP1R1C, TSPAN12, CCR6, EXD3, FZD10, LURAP1L, GOLT1A, ZNF618, ATG16L1, REV1, KCNMB2, EMID1, ARHGAP24, KREMEN1, NKAIN3, B3GALT5, FRMD6, PCDHGB6, CAPN13, RNF182, TAFA1, PREP, BEND5, YKT6, RORA, OBP2B, DCTN2, NRXN3, PIEZO2, CACNA1H, AFF3, SLC26A4, OR13F1, ABI3BP, OLFML2B, RXFP1, FAM170A, FAIM, CXCL12, GNA14, SCIMP, ADRA1B, COL6A3, RPS6KC1, TMEM132C, MAPKAP1, IGF2R, ACOX3, KIF24, GRAMD1B, ABCC12, TGFB3, GTPBP1, S100A7, GTF2IRD1, CACNG3, IPMK, MAP1B, POLG, MGAT5B, GALNTL6, RASD2, AP5Z1, FAM89A, CRHR2, DAO, HLA-DRB5, EDARADD, SVIL, ZC3H12A, CRISPLD1, SPOPL, PABPC1L, ST6GALNAC3, SPINK2, MCPH1, ARHGEF10L, TWF2, BRD9, GLOD4, C1QB, JPH4, ATP9B, RHBDL3, HSP90AA1, ORM2, G2E3, SLC35F6, ST6GAL1, SHH, C1QTNF4, SORL1, CPSF4, MEMO1, RMDN3, SH3BP1, ME1, DPT, PRR18, ADGRL2, DCLK1, SPACA9, RRP12, S1PR3, XKR7, CPAMD8, CCAR2, PRPF3, TP63, TMEM132E, SLC39A10, SH3GLB1, GRIK3, UNC5A, OTC, HSBP1L1, CCNG2, RXFP4, FRMD4B, NMNAT2, CAPZA1, NMNAT3, HNMT, SLC34A2, SGO1, MRPS25, TRPM6, NARS2, LHFPL3, SPAG17, ZNF608, TBC1D32, CYB561A3, KDM4A, ALPK3, FAM171B, MPP4, SLIT3, FGF18, IPO5, CYP19A1, LMX1B, DENND1A, ADORA3, ALKBH3, GSG1L, PLXNA4, TENT5B, TLE3, TRIM32, PRDM5, PFKL, LYSMD4, PLCD4, HS3ST4, KRT1, GPM6A, COL26A1, CBLN4, ARG1, AKAIN1, COL8A2, EHD3, RANBP3L, KCNAB2, CALCOCO1, PEX5, DEPDC5, ENOX1, CLIC4, SPRY1, CCKBR, CDH2, ITGA1, SUPT3H, CDH6, S1PR1, NPTX2, CCDC112, PHTF2, ZSCAN20, IP6K3, ADO, SLC45A4, RCVRN, ARL6, RREB1, NUAK2, DAD1, SND1, ANKFN1, ALDH3B2, ADAMTS5, ZNF267, ZNF641, SLC9C2, BAK1, MSTN, CYS1, HMGB4, SUPT4H1, TANK, ALG10B, SERPINA11, IRX2, TYROBP, MYO1H, CDK5RAP1, OSBPL3, ZDHHC6, KIF26A, CREB1, JMJD4, LYSMD3, HDDC2, INMT, CHAC1, ZFYVE28, PTPN14, SIGLEC6, PRDM1, GPR21, HCN1, COXFA4, SLC22A16, KIAA1549L, EPHA3, CCDC196, GPRIN3, PIWIL4, STRN3, COBL, JAKMIP1, ZNF266, DLGAP1, FAM169A, MYPN, INTU, NRIP1, SLC8A1, TANC1, INSL3, CRIM1, MPDZ, ATCAY, ISLR, ADAMTSL3, SLC9A3, LIAT1, KBTBD13, FGD3, DNAL4, GBX2, GOLGA7B, TACC2, SCARF2, EFNA5, DPCD, APH1B, CDC42EP3, SRRM3, USP30, CCK, GFY, PDCL3, COL15A1, POLR1A, CYP4F3, BHLHE41, NDUFAF5, SMURF1, VAMP5, DNAH17, NEBL, FBXO32, TMEM248, SLC6A9, BLOC1S6, ADAMTS10, PXDN, GATM, PRTG, ITPRID2, KIAA1549, RSPO2, SLC20A1, SPMIP2, TMEM114, BLOC1S4, DNAH5, PFKP, PDHX, CHST13, CHL1, TOP1, PRICKLE2, ZNF536, DNAH1, RIMBP2, SLC38A4, SVIP, CABIN1, RLBP1, SNX9, SACK1D, TMCC3, BARHL2, ARC, CRTC1, TIMP3, LAMA2, TSEN15, SLC14A2, MATR3, AFAP1L2, METTL17, PITRM1, PDE8A, CFAP157, SOAT2, RUNX1, LFNG, PGBDF, NAP1L1, ZNF532, DPP10, DOK2, ZNRF4, GDNF, PIMREG, LTA4H, FOXO6, AASDH, TMCO1, LAPTM4A, FOXD1, LIPF, OR56B4, MDGA2, COLEC10, C1S, LYZL1, BOD1L1, STK38L, OPN5, CHKA, UTS2, IFT80, VSIG10L, CLSTN1, AP1S3, METAP1, MFSD2A, CCDC198, BAZ2A, SEZ6L, RAB35, ADAM17, SDK2, SFMBT2, WFS1, ADAM19, LRATD2, SLC38A2, ACVR2A, DNAAF5, NXPH1, LHX2, SPMIP6, BHLHE40, SCGB2A2, BHLHA9, LRRC4C, NAB1, SLF2, GALNT14, TRIL, RHOB, GTF2IRD2, CTSL, IRS1, TTBK1, TSPAN8, NAE1, TMEM163, ABCC3, CCNB2, SUCLG1, F13A1, GADD45B, MLH1, CD44, FGF9, SLC7A6OS, KCNQ4, SPMIP3, UMPS, BTRC, FAM86B2, ATAD3A, CCDC77, MICALL1, TRAPPC9, HELB, FEZF2, SLC9A1, DTX1, NRP1, C7orf33, RASSF2, MAP3K7, TMIGD3, FAM110B, GASK1B, DPF3, SMAD2, ABITRAM, TEX2, FOXK1, NADK, CHST3, SHISA3, SEMA5B, PTPN3, VEGFA, PDPN, LRTM1, ARPC2, NIBAN1, PACRG, SORCS1, PRLR, NPAS2, YWHAH, GAP43, RGS3, KLLN, EBF2, KRTAP19-8, ADCY8, C14orf119, SGCE, PRR32, KCTD3, SEC61A1, LBP, OLFM1, RHOU, ARAP3, ZNF488, RFC5, ABI1, VPS37C, PDE1C, CCDC33, NME7, THSD1, TRAPPC10, PAX9, TCP11, TBC1D2, RAB31, GHR, CWC22, MCF2L, ACLY, STRN, KCND2, COL27A1
Column: NIHMS1630836-supplement-1630836_Supp_DataSet6.xlsx-Astrocytes_DiffPeak-Unnamed_8
Caption: brain regional heterogeneity in glial cells, such as astrocytes and OPCs (Supplementary Fig. 4, **Supplementary Data Set 6**)

Genes (67): LIMCH1, SEMA3D, ZNF177, IRX5, LYSMD3, SLITRK6, TBC1D3, TRPC4, CCDC191, C8orf34, CDH19, GIMAP5, POTEB2, ST6GALNAC3, RSU1, SEPTIN5, PRUNE2, DNAAF5, DEFB115, ABCA4, EGF, SPANXC, TBC1D21, RFX3, C6orf58, MRPL16, FAAP100, IRX1, PTPN13, PAX3, CBLB, RNF182, KLF4, ANXA2, GBX2, GABRG2, SNRPN, SLC13A1, CDH8, ZPLD1, EPHA6, NRN1, ERMP1, CUBN, DOCK5, MAML3, SH3PXD2B, COL6A3, PTPN14, CPNE8, LEMD3, STK11, ADCY1, EBF1, STON2, VOPP1, MRLN, IRX3, GMNC, IQUB, KCNIP4, FOXG1, MSR1, GTF2IRD2, EPHA3, ACOT1, WIF1
Column: NIHMS1630836-supplement-1630836_Supp_DataSet6.xlsx-OPCs_DiffPeak-Unnamed_8
Caption: brain regional heterogeneity in glial cells, such as astrocytes and OPCs (Supplementary Fig. 4, **Supplementary Data Set 6**)

Genes (212): ITGB4, DPF1, TCEA3, ROR1, LRRC61, ALDH3B2, LKAAEAR1, HMGCLL1, JHY, ZDHHC22, FCHSD2, SFSWAP, HELB, CHST8, SORL1, TSTD2, LRP4, LRRC4B, PRSS8, TBC1D22B, ATP13A3, CREG2, MBOAT1, UNC80, TMOD1, TNFRSF13B, KLRG2, CIMAP1D, PLAUR, SHC2, CDK14, ZNF440, ARHGAP39, PITX3, C2CD4C, VWF, LYPD5, LCE1D, IRF4, CALN1, PAPOLB, PLXNA4, NRN1, GRAMD1C, HES4, CEP290, EPHA6, ARID1B, CRYAA, H2AC15, PKD1L2, EPHA3, SOX8, H2BC15, HERC2, SSC4D, TMPRSS13, ZFHX3, IL17C, HLA-DRB5, CHRM5, ERV3-1, FAM167A, UNC13D, GPC1, LIAT1, ZNF717, SVIL, POLE, TRAPPC10, CACTIN, LMTK3, URI1, VAPA, LAMA2, SNRPN, IRX5, AKNA, VOPP1, PTTG2, MINAR1, GFPT2, CCDC200, RBFOX1, DHCR7, VTN, WDR72, EMP3, PANX2, CDH13, ARHGAP45, CHODL, CASZ1, SHANK2, MYBL1, PCLO, LRRC7, TBC1D3, OLFM3, FGFRL1, BLOC1S3, PLEKHA1, CDK17, TMEM132B, ADAMTS18, ELN, SUCLG1, OLFM2, BAK1, MYO1F, SLCO3A1, RAP1GAP, KANK4, ATOH8, ACOT1, KCNK10, CLDN17, STX6, TMED3, FMN1, COL16A1, CDH1, ACSL6, MMP17, EMILIN2, KIAA1614, COQ8A, USP3, PRSS55, KCNIP3, GLOD4, ZNF76, ABO, H4C11, FOXN4, RNF213, SLC22A31, ZPLD1, SLC19A1, CCR2, ACTG1, SLC16A10, GOLM1, C1orf159, PHGDH, OAF, BDKRB1, PPM1B, STON2, TMIGD2, ANKRD16, PLD4, PKN1, ZBTB7C, FADS1, GPR157, CEP72, CBLN1, P3H2, TCF15, PLAAT5, ECRG4, HMX1, DNMT3L, PLPP4, TRIM29, ATG101, ATP8A2, SEC61A1, MAPRE1, SLC24A2, CNTNAP3, ARNT, FAM187B, PIN1, KHDRBS2, TRIM73, ZNF606, DYSF, GOSR2, INSM1, CRB2, OPCML, D2HGDH, LTF, WASHC1, INSYN1, MAP4K4, GALNT7, PARP11, CHCHD3, KLF4, ZNF429, F3, TRIM63, LSR, OCLN, ABHD2, GTF2IRD2, ARAP3, COX10, GCNT4, ADARB2, TNFSF15, CORO1C, TADA1, TPPP, TAFA5, LYRM9, ALOX5AP, TXNDC8, ZNF233
Column: NIHMS1630836-supplement-1630836_Supp_DataSet6.xlsx-Oligodendrocytes_DiffPeak-Unnamed_8
Caption: brain regional heterogeneity in glial cells, such as astrocytes and OPCs (Supplementary Fig. 4, **Supplementary Data Set 6**)

Genes (192): PDLIM1, KARS1, ZFPM2, DDX18, HNRNPA3, CD99L2, TUSC3, GBA3, GPAM, ST8SIA1, VSNL1, OCLN, YEATS4, LMO1, MAP1LC3C, DEFB115, FHDC1, TMEM182, ANO9, DIRAS3, TRIM73, MFN2, CCDC70, RCVRN, LMCD1, MBL2, CUX2, CCNL1, ADRA2B, GFRA1, RFTN2, SLCO2A1, DCLK2, MGST1, RGMA, LYRM9, PXDN, PTBP2, PRDM9, FHOD3, GPR15LG, ZIC4, UBE2E2, RUMY3, SULF2, EPS15, ACTL7B, HCN1, RB1CC1, CNTN6, NFIB, PRKN, SERBP1, TOX, UXS1, RPL22L1, CLDN20, KIZ, KLHL4, ATP8B1, ADCY1, LRRN3, DGKB, PXDNL, CNR1, FREM2, CDH17, RAPGEF1, MDGA2, CCDC90B, CAPN13, TAS2R38, GOLM1, KIF13A, DPYSL3, UNC5C, IGFBP3, DPP6, PCDHGA1, CHAC2, PDC, CNTN5, ITGBL1, ZNF519, FAM194C, ZBBX, AKAP6, POLR3A, RNF152, CAVIN2, CIBAR1, PTN, SH3GL2, ACOT1, CYB5R4, CD38, KAT2B, KLKB1, NKX1-1, EPHA4, FCGR3B, WNT2, NDC80, KIF21A, ALPK2, CSMD1, DDX11, HSD3B1, LRRC20, TMEM215, ZFP36L1, ZDHHC15, AVP, PTPRQ, LMTK1, UGGT2, DDC, LRRCC1, GYPA, FAAH, GABRA5, GEM, SAMD5, DNMT3L, ACBD6, RAPGEF3, FERMT2, FAM107A, ERICH1, OTUD7A, LRRTM1, GRID1, ADGRB1, TRIM42, ALCAM, NOX4, ITSN2, SLCO5A1, GPX6, CHRM3, MATK, RUMY2, GK2, LSAMP, STK10, C11orf87, SULF1, RGR, ATOH8, CDCP1, PABPC3, SYT6, NR2F1, HLA-DQB1, FTCDNL1, PDE10A, RARB, FMN2, NMT2, GTF2IRD2, ZNF92, ITPRID1, FAM3C, TOP2B, HDGFL1, AGPAT4, RGS3, NAT2, HHAT, ARID1B, ESRRG, UGT2B17, PCDH10, RHOB, KHDRBS2, KY, AGTPBP1, SLC7A5, LMBRD1, SQOR, NPPC, CPQ, HERC2, GREM2, CLUL1, FTO, LMO4, SMAD3, HECW2, HSF2, RALGAPA2, CRBN
Column: NIHMS1630836-supplement-1630836_Supp_DataSet6.xlsx-Microglia_DiffPeak-Unnamed_8
Caption: brain regional heterogeneity in glial cells, such as astrocytes and OPCs (Supplementary Fig. 4, **Supplementary Data Set 6**)

Genes (21): STK39, CTSB, ACE, PSMB5, TRIT1, LRRC25, ABCA7, LAMTOR4, RAB29, NDUFS2, CR1, CASS4, HIP1R, DGKQ, APH1B, SNX32, TC2N, GOLGA6L9, CTSH, TMEM163, CD2AP
Column: NIHMS1630836-supplement-1.xlsx-SupTable2-2_All_GWAS_SNPs-Unnamed_20
Caption: cognitively healthy individuals to characterize the role of the noncoding genome in neurodegenerative diseases (**Supplementary Table 1**)

Genes (34): DOC2A, MMRN1, CRLS1, PILRA, TREM2, FCGR2A, BAG3, ITPKB, CD33, MS4A6E, APH1B, CR1, SNX1, USP6, TLR9, SORL1, ABCA7, CLU, MLX, PROM2, PARP9, LRRK2, SPI1, ASXL3, CTSH, GBA1, TRIT1, TMEM175, PPIP5K2, MCCC1, C14orf93, MED12L, CAMLG, CD19
Column: NIHMS1630836-supplement-1.xlsx-SupTable2-4_Locus_Analysis-Unnamed_10
Caption: cognitively healthy individuals to characterize the role of the noncoding genome in neurodegenerative diseases (**Supplementary Table 1**)

Genes (19): PSMB5, CD2AP, TRIT1, SNX32, LRRC25, DGKQ, RAB29, CTSB, GOLGA6L9, ACE, ABCA7, LAMTOR4, NDUFS2, CTSH, TC2N, HIP1R, APH1B, CR1, STK39
Column: NIHMS1630836-supplement-1.xlsx-SupTable2-4_Locus_Analysis-Unnamed_15
Caption: cognitively healthy individuals to characterize the role of the noncoding genome in neurodegenerative diseases (**Supplementary Table 1**)

Genes (797): ONECUT3, ZIC3, TCF7L1, HNF4A, MNT, SCX, TAL1, MYF6, KLF12, MYC, IRX2, HSF4, MYCN, VSX1, TLX3, KLF10, TET1, TOPORS, PURA, LHX5, THAP12, CLOCK, ZHX1, EBF1, HMX2, SIX1, STAT5A, PBX1, TCF7, FOXD4, HES1, RREB1, RFX6, BHLHE41, TBX22, FOXP4, IRF3, CREB3L3, FOXB1, KLF2, LHX3, LCOR, FOXH1, POU1F1, EGR2, SMARCC1, CREB3L1, SMARCC2, KLF7, KLF14, PPARA, IRF5, ZFX, E2F2, ZNF350, NR4A2, CREB3, ATOH7, IRF4, HOXD3, CDX4, ZSCAN26, TP63, FOXO3, CDX1, TEAD1, MBD2, MLXIPL, POU2F2, TBX1, EHF, FOXD2, NFE2L2, CUX1, CXXC1, MEIS3, HOXD13, GBX1, IRF6, GATA6, SOX1, PPARG, PKNOX1, TFDP1, NEUROG1, FOXA2, RUNX2, MYB, HSF2, ID3, BARX1, TFDP3, KLF13, SNAI2, HOXA3, FOXP3, NFKB1, HOXD4, CPEB1, NFIB, ZSCAN10, ARID5B, ETV6, ISL1, TBR1, ATF1, KLF5, TFAP2E, HDX, PROP1, HOXA13, SP4, MLX, SMAD5, ARID3C, GCM2, PATZ1, DPRX, NFYA, LHX8, E2F6, TBX18, MSC, FOXC1, ZIC4, LMX1A, SP7, SMAD3, SHOX, VAX2, TCF3, MSX2, JDP2, UNCX, GMEB2, FOXN2, HNF1B, IRX6, HSFY2, BHLHA15, KLF1, GATA1, NR2F6, TFCP2, ARID3B, ATF6B, PRDM16, TFAP2D, ZNF740, FOXP2, POU3F3, NPAS3, ONECUT1, KLF11, ETS1, SP1, PDX1, TBX5, OLIG3, HOXB8, EGR3, SIX4, MLXIP, TBX3, ZNF713, NR2F2, CUX2, GCM1, TCFL5, YBX1, MEIS1, ZBTB6, TFAP2C, TFAP2A, ZNF219, EN1, HOMEZ, TCF23, TBX20, NR4A1, PBX2, DUXA, MYRF, KLF9, HINFP, HEYL, PAX2, GFI1, MGA, TCF15, TLX1, SPDEF, ZNF35, NEUROD6, MEIS2, ZFHX3, FOXD4L4, HBP1, BCL6B, MESP1, ZBTB14, RXRA, CREB1, HOXA5, IRF9, JUN, ZFHX2, ZIC2, SNAI3, ATF4, PAX9, CRX, RORA, BATF3, SOX7, JUND, PTF1A, PITX1, TBX15, BACH2, HNF4G, POU4F1, ZNF652, THAP1, PAX1, ZNF354C, CDX2, BCL11A, FOXE3, FOXE1, ZNF263, NEUROD1, DLX4, HIC2, FOXN3, TBP, NR3C1, ETV5, MNX1, MEF2D, ASCL2, HOXA2, ZBTB7A, FOXC2, FEV, ZIC5, NOBOX, ESR1, ERF, ZNF384, VSX2, HOXA6, CEBPD, TLX2, FOXM1, ATF2, RUNX3, HOXC10, MEF2C, POU3F4, POU5F1B, FOXD4L3, OTX2, PBX4, FOXO1, MEF2B, MZF1, NFE2L3, ZNF281, HOXB7, ZNF410, SOX18, MAX, GLI3, ZSCAN16, HOXB5, SMAD1, BARHL1, HAND2, ETV3, ELF4, NR0B1, MAFK, ETV2, POU2F3, CEBPG, DUX3, NFE2L1, POU6F2, HESX1, ZNF691, HOXB3, FOXA1, TBX10, BPTF, MYBL2, FOXB2, NEUROG2, OLIG2, BMAL1, RARB, FOSL1, HOXA4, DRGX, AIRE, CEBPE, ZBTB18, ATF6, NR1H3, OTX1, XBP1, ZBTB47, ZNF143, HNF1A, GBX2, NR2F1, ATOH1, ID2, AR, HES5, HOXA7, HLF, ZNF75A, E2F3, HOXB1, DMRT3, POU6F1, ETV4, NR1H2, KLF16, HOXB6, CDC5L, SOX9, HOXA9, USF2, MEF2A, NANOGP8, PRRX1, HOXD1, FOXL2, ELF2, FOXA3, NRL, TCF4, FOSL2, FOXK2, BARX2, CEBPA, MEOX1, CREM, EMX1, CEBPB, HEY2, NR1I3, ESX1, MECOM, RFX1, PAX4, SRY, TEAD3, YY1, MYF5, EN2, VTN, RFX2, RXRB, ID1, SP2, HOXB2, NR2C2, DDIT3, PHOX2A, ID4, NEUROD2, PKNOX2, BARHL2, NFAT5, FOXS1, ELF3, SOX3, CENPB, MAF, PGR, KDM2B, HES2, NEUROG3, STAT4, ELK1, AP5Z1, ARID5A, OSR2, MYOD1, NR1I2, CBFB, TFCP2L1, HES4, KMT2A, RBPJ, ARID2, HIVEP1, ESRRA, GSX1, ETV1, TP53, ESRRB, SIM2, NFKB2, DMRT2, HOXA11, FOXJ1, TCF24, PROX1, CTCF, TFAP4, SOX12, TGIF2, UBP1, HOXB4, BMAL2, LHX6, ZNF274, SIX6, EVX2, SP5, USF1, RHOXF1, TFEB, FOXD4L1, FOSB, GFI1B, GRHL1, BBX, FOS, LIN54, GATA4, ZNF282, ZBTB3, CREBZF, FOXL1, FERD3L, TEF, NFATC2, SP3, ZNF589, FOXG1, MIXL1, ARID3A, DMRTC2, HOXD11, ALX3, RARG, ARNT2, GATA5, NR1D2, FOXD4L6, STAT1, NFIA, FEZF1, HES7, JUNB, MAZ, HOXD9, HOXC8, HOXC9, MAFA, TBPL2, KLF6, SOX15, PAX8, RORC, ELF1, HOXD8, MTF1, BATF, SNAI1, EGR4, STAT2, MYCL, SRF, VENTX, KLF4, EGR1, TGIF1, EPAS1, NFATC4, PAX5, ZKSCAN3, FOXI2, DMRT1, HAND1, NAIF1, FOXP1, VDR, SOX14, GABPA, DMRTA2, ATF5, LBX2, NRF1, ZKSCAN4, PLAGL1, SP8, HOXD10, FIGLA, SP6, IRF7, PRDM4, DLX5, TERF2, TFDP2, NFYB, ZBTB1, IRF1, MAFG, TWIST2, CTCFL, DLX1, SOX8, AHRR, OVOL1, LHX2, FOXQ1, ZNF75D, ELK3, ZNF784, RELA, NFIC, LMO2, RFX5, GSC2, PITX2, THRB, TBX21, ZNF524, NR4A3, FEZF2, ZBED1, TAL2, TFE3, BHLHE22, FOXI1, HOXC13, ALX1, MYPOP, EP300, ISL2, E4F1, DNMT1, HOXA1, ZIC1, SIX3, PBX3, ZBTB49, AHR, YY2, E2F4, HOXC11, ZNF32, MSX1, HMG20B, BCL6, RUNX1, NFIX, NOTO, BHLHE23, TCF21, ZSCAN4, ATF3, PAX7, RFX4, ZNF148, FOXJ3, NR2E1, BRCA1, NPAS2, ZFP42, SOX5, MEOX2, SIX5, NFIL3, DMBX1, CIC, FOXD3, HIVEP2, FLI1, TFAP2B, SOX21, GLI2, NFATC3, GATA2, SIX2, SOHLH2, NR1D1, FOXF1, TWIST1, HLX, SHOX2, TP73, E2F8, TBX2, NFYC, RELB, YBX3, OTP, PAX6, NEUROD4, SOX4, EOMES, IRX3, IRF8, NHLH1, IRF2, CREB3L2, MESP2, DLX3, YBX2, E2F5, ASCL1, NR2E3, LHX4, ZBTB4, PAX3, PRRX2, RXRG, ZFY, SPI1, HSF1, HOXB13, LMX1B, SOX11, TBXT, HMGA2, HOXC6, NR2C1, SOX10, OLIG1, SOX17, SPIB, KLF15, MECP2, POU3F1, PPARD, REL, NR3C2, HMGA1, FUBP1, POU4F3, NFE2, LHX9, E2F1, NPAS1, MAFB, GMEB1, NR5A2, TGIF2LY, TBX4, HMBOX1, TEAD4, RFX8, FOXJ2, REST, SPIC, HHEX, RAX, FOXD4L5, POU5F1, GSX2, SREBF1, TFEC, HOXB9, SOX2, POU3F2, ELF5, ANHX, HIVEP3, ZBTB12, IKZF1, FOXO6, ARNT, ETV7, IRX4, E2F7, BACH1, FOXO4, GATA3, HIF1A, POU4F2, GLIS3, LBX1, TGIF2LX, HMX3, DUX1, GLIS1, STAT6, ZNF202, ZBTB7C, PRDM1, RORB, ENO1, NANOG, NR5A1, PHOX2B, ONECUT2, CREB5, VAX1, ZBTB7B, NR6A1, MAFF, GLI1, LYL1, DBX2, ERG, ATF7, PITX3, SOX30, BHLHE40, PLAG1, GLIS2, STAT5B, DLX2, DBP, GSC, FOXK1, DLX6, SOX13, EVX1, ZNF76, RAX2, ESR2, ZEB1, INSM1, NHLH2, ALX4, ZNF232, MXI1, STAT3, ZBTB33, HMX1, NFATC1, LHX1, ETS2, TCF12, SMAD4, MYOG, HLTF, IRX1, IRX5, ZNF683, WT1, MYBL1, ISX, SMAD2, ATOH8, SCRT1, ELK4, OSR1, FOXD1, ZNF423, DUX4, CREB3L4, THRA, SREBF2, POU2F1, HOXD12, NPAS4, CEBPZ, HIC1, SP9, ZBTB42, SPZ1, SOX6, EMX2, TBX19, HSFY1, HOXC5, ESRRG, SCRT2, BCL11B, FOXF2, ARX, HOXC12, TCF7L2, IKZF4, ZNF333, HEY1, KLF3, ZKSCAN1, LEF1, NR1H4, KLF8, SMAD9, RARA, BSX, RFX3, SIM1, RFX7, MITF
Column: NIHMS1630836-supplement-1630836_Supp_DataSet4.xlsx-Feature_Binarization_Motifs-Unnamed_2
Caption: comprising > 60% of all peaks identified from our scATAC-seq data (Fig. 1h and **Supplementary Data Set 4**)

Paper: PMC7606627
